Paper: PMC12415850
Source: Rummagene, which extracts columns of genes from supplementary tables. Genes are given as human symbols even where the study used another organism, and not in the table's order.

Column: deepgnhv_supplementary_bbaf461.docx-3-Human_Gene
Genes (23): SNTB2 SNTB1 MAGI3 MAP2K2 SNTG1 CDK2 SNTG2 WWP2 LRRC7 DLG3 USP15 NDUFB10 DLG2 RCN2 DLG4 UQCRC1 SAE1 RAB15 PTPN4 PTPN3 USP11 CAPNS1 ZNF417
